Paper: PMC9357907
Source: Rummagene, which extracts columns of genes from supplementary tables. Genes are given as human symbols even where the study used another organism, and not in the table's order.

Column: Table_4.xlsx-Sheet1-Supplement4_The_screening_of_hub_DEGs_using_machine_learning
Caption: screen the underlying feature biomarkers, yielding 10 and 14 genes, respectively (Figures 6A,B and **Supplementary Table 4**)  Click here for additional data file
Genes (10): ANXA3 CD83 FGR FOSB IL1B IL1R2 PPP1R15A S100A8 TLR2 VCAN

Column: Table_4.xlsx-Sheet1-Unnamed_1
Caption: screen the underlying feature biomarkers, yielding 10 and 14 genes, respectively (Figures 6A,B and **Supplementary Table 4**)  Click here for additional data file
Genes (14): ACSL1 ANXA3 CD83 CXCL1 FGR FOSB FPR2 IL1B NFKBIA PPP1R15A S100A8 THBD TLR2 VCAN

Column: Table_1.xlsx-Sheet1-Supplement1_genes_in_single_cell_data
Caption: of target genes in human normal adult heart tissue from published results of SCS (**Supplementary Table 1**)  Click here for additional data file
Genes (977): A2M ABCA6 ABCA8 ABCA9 ABCC5 ABCD3 ABI3BP ABRACL ACAA2 ACKR1 ACKR3 ACP5 ACSL1 ACTA2 ACTC1 ACTG1 ACTG2 ADA2 ADAMTS1 ADCY7 ADCYAP1 ADGRF5 ADGRL4 ADH1B ADIRF AGT AHNAK AIF1 AKR1B1 AKR1C1 ALCAM ALDH1A1 ALOX5AP ALPL ANAPC11 ANGPTL5 ANKH ANPEP ANXA2 ANXA3 ANXA5 AP1B1 APCDD1 APLP2 APOBEC3A APOBEC3C APOC1 APOD APOE APOLD1 APP AQP1 AQP9 AQR AREG ARHGDIB ARL2 ARL4C ARL5B ARPC1A ARPC1B ARPC2 ARPC3 ASAH1 ATF3 ATM ATP13A3 ATP1A2 ATP1B1 ATP2B1 ATP5MC3 ATP5ME ATP5MG ATP5PD ATP5PF ATP5PO ATP6AP2 ATP6V0B ATP6V1B2 ATP6V1F ATXN2L AVPI1 B2M BABAM2 BAG3 BANF1 BASP1 BCAM BCAP31 BCL2A1 BEX3 BHLHE40 BIN2 BRI3 BRK1 BST2 BTG1 BZW1 C11orf96 C12orf57 C12orf75 C1QA C1QB C1QC C1R C1S C1orf162 C2CD4B C3 C3AR1 C5AR1 C7 C8orf58 C9orf72 CAB39 CALB2 CALCRL CALD1 CALHM6 CALM1 CALM2 CALR CAMTA1 CANX CAPG CAPRIN1 CARD16 CASP1 CASP4 CASQ2 CAV1 CAV2 CAVIN2 CAVIN3 CCDC167 CCDC80 CCDC88A CCL13 CCL2 CCL20 CCL3 CCL3L3 CCL4 CCL4L2 CCL5 CCNL1 CCRL2 CD14 CD163 CD164 CD2 CD209 CD300A CD300E CD302 CD34 CD37 CD3D CD3E CD4 CD44 CD48 CD52 CD53 CD59 CD68 CD69 CD7 CD74 CD83 CD9 CD96 CDH19 CDH5 CDKN1A CDO1 CEBPB CEBPD CFD CFH CFL1 CH25H CHD1 CHI3L1 CHI3L2 CHMP1B CITED2 CKB CKS2 CLDN5 CLEC12A CLEC14A CLEC2B CLEC4E CLIC1 CLTC CLU CMA1 CMC1 CNEP1R1 CNIH4 CNN1 CNN3 CNOT6L CNPY3 COL15A1 COL1A2 COL3A1 COL4A1 COL6A1 COL6A2 COL6A3 COL8A1 COLEC12 COLGALT1 CORO1A COTL1 COX17 COX4I2 COX5A COX5B COX6A1 COX6C COX7A1 COX7A2 COX7C COX8A COXFA4 COXFA4L2 COXFA4L3 CPA3 CPM CPVL CREG1 CREM CRIP2 CRYAB CSF1R CSNK1E CSRNP1 CSRP1 CSRP2 CSRP3 CST3 CST7 CSTA CSTB CTDSPL2 CTNND1 CTSA CTSB CTSC CTSD CTSG CTSK CTSS CTSW CTSZ CX3CL1 CXCL1 CXCL12 CXCL14 CXCL16 CXCL2 CXCL3 CXCL8 CYBB CYBRD1 CYCS CYFIP1 CYP1B1 CYP27A1 CYRIA CYSTM1 CYTIP CYYR1 DAB2 DBI DCLK1 DCN DDIT4 DDX39A DEPP1 DHFR2 DHRS9 DLC1 DNAJB1 DPT DRAM1 DSTN DTWD1 DUSP1 DUSP2 DUSP6 DYNLL1 DYNLT1 E2F6 EAF1 ECM1 ECRG4 ECSCR EFEMP1 EFNA1 EGR1 EGR2 EHD1 EIF4A3 EIF5A2 ELK3 ELL2 ELOVL5 EMB EMCN EMILIN2 EMP1 EPAS1 EPB41L3 EPS15 EREG ESAM ETS1 EVI2B F11R F13A1 F8 FABP4 FABP5 FAIM2 FAM177B FAR2 FBLN1 FBLN2 FBLN5 FBN1 FBP1 FCAR FCER1A FCER1G FCGBP FCGR2A FCGR2B FCGR3A FCGRT FCN1 FGD4 FGF7 FGL2 FGR FHL1 FIBIN FLNA FLT1 FMO2 FN1 FOLR2 FOS FOSB FOXC1 FOXP1 FPR1 FPR2 FSTL1 FTH1 FTL FUCA1 G0S2 GAA GABARAPL1 GADD45B GAPDH GAS6 GATA2 GATM GCH1 GCLC GCSAML GDI2 GEM GGTA1 GIMAP6 GIMAP7 GJA1 GK GLIPR1 GLMP GNAI2 GNAS GNG11 GNG2 GNLY GNS GPC3 GPCPD1 GPNMB GPR183 GPR34 GPR65 GPX1 GPX3 GRN GSN GSTO1 GUCY1B1 GUK1 GYPC GZMA GZMB GZMH GZMK H3-3A H3-3B HBEGF HCFC1R1 HCK HCST HDC HERPUD1 HES1 HEXA HEXB HIGD1B HINT1 HK2 HLA-B HLA-C HLA-DMA HLA-DMB HLA-DPA1 HLA-DPB1 HLA-DQA1 HLA-DQB1 HLA-DRA HLA-DRB1 HLA-E HMGA1 HMGB1 HMGB2 HMGN3 HMOX1 HOPX HPGDS HPSE HS3ST2 HSD17B4 HSP90AA1 HSP90AB1 HSPA1A HSPA1B HSPA5 HSPB1 HSPH1 HTRA3 HYAL2 ICAM1 ID1 ID3 IDH1 IER3 IFI27 IFITM1 IFITM2 IFITM3 IFNG IGFBP4 IGFBP5 IGFBP6 IGFBP7 IGSF6 IL10 IL10RA IL13RA1 IL1A IL1B IL1R2 IL1RN IL2RG IL32 IL33 IL33R IL6 IL6ST INSIG1 IQGAP2 IRAK2 IRF8 ISG15 ISLR ISYNA1 ITGA6 ITGAM ITGAX ITGB2 ITM2A ITM2B ITPRID2 JAM2 JPT1 JUN JUND KCNMB1 KCTD12 KDM6B KLF2 KLF4 KLF6 KLF9 KLRB1 KLRD1 KLRF1 KLRG1 LAIR1 LAIR2 LAMA2 LAMB1 LAMC1 LAMP1 LAPTM4A LAPTM5 LCP1 LDB2 LGALS1 LGALS2 LGALS3 LGALS9 LGMN LIFR LILRA5 LILRB2 LILRB4 LILRB5 LIPA LMOD1 LPAR6 LPCAT1 LPL LPP LPXN LRP1 LRRC25 LRRFIP1 LSP1 LST1 LTA4H LUM LY96 LYPD3 LYVE1 LYZ MACO1 MAF MAFB MAMDC2 MAN1A1 MAP1A MAP3K7CL MAP3K8 MARCKS MARCO MARK2 MB MCL1 MCOLN1 MFAP4 MFAP5 MFGE8 MGAT1 MGLL MGP MGST1 MGST3 MMP19 MMP2 MMP9 MMRN2 MPEG1 MPP1 MRC1 MRPL22 MRPL33 MS4A2 MS4A4A MS4A6A MS4A7 MSR1 MSRB3 MT-ATP6 MT-CO1 MT-CO2 MT-CO3 MT-CYB MT-ND1 MT-ND3 MT-ND4 MT-ND4L MT1A MT1E MT1M MT1X MT2A MTSS1 MXD1 MYDGF MYH11 MYH7 MYL12A MYL2 MYL3 MYL6 MYL9 MYLK MYO1E MYO9B MYOM2 NABP1 NAMPT NCEH1 NCF2 NCF4 NCOA4 NCOR2 NDRG1 NDRG2 NDUFA1 NDUFA6 NDUFAB1 NDUFB10 NDUFB2 NDUFB4 NDUFB7 NDUFB8 NDUFC1 NEDD9 NEGR1 NET1 NEU1 NFIB NFIL3 NFKBIA NFKBIZ NFU1 NGLY1 NHERF2 NID1 NINJ1 NKG7 NLRP3 NMNAT1 NNMT NOSTRIN NPC2 NPL NR4A2 NR4A3 NRG1 NRGN NRP2 NTM NUAK1 NUDT4 NUPR1 OAZ1 OAZ2 OCIAD2 OLFML3 OLR1 OS9 OSM OTUD1 P2RX7 PALLD PALMD PCDH18 PCOLCE PCOLCE2 PDE4B PDGFRA PDLIM3 PDS5B PECAM1 PEPD PFKFB3 PFN1 PHLDA1 PHLDA2 PHLPP2 PHPT1 PIGN PILRA PKIG PLA2G2A PLA2G5 PLA2G7 PLAAT4 PLAC8 PLAC9 PLAT PLAUR PLCXD1 PLD3 PLEC PLEKHB1 PLEKHM2 PLEKHO1 PLIN2 PLN PLS3 PLSCR1 PLTP PLVAP PLXND1 PMP22 PNISR PNPLA8 PODXL POLE POSTN POU2F2 PPFIA3 PPIF PPP1R14A PPP1R15A PPP1R15B PPP2R5A PPRC1 PRDX2 PRELID1 PRELP PRF1 PRNP PROK2 PSAP PSMA5 PSMA7 PSMB8 PSMB9 PSME2 PTGDS PTGS2 PTN PTPRB PTPRC PTTG1 PTX3 QKI RAB7B RAC2 RAMP2 RAMP3 RANBP2 RAP2B RARRES1 RARRES2 RASSF5 RBBP5 RBM47 RBPJ RCAN1 RCAN2 RERGL RGCC RGS1 RGS10 RGS13 RGS16 RGS2 RGS5 RHEX RHOB RILPL1 RILPL2 RIPK2 RNASE1 RNASE2 RNASE6 RNASET2 RND1 RNF130 RNF141 RNF213 RPL21 RPL23A RPL7 RPP25L RPS14 RPS19 RPS26 RPS27 RPS27A RPS6KA3 RPS9 S100A10 S100A11 S100A12 S100A13 S100A4 S100A6 S100A8 S100A9 S1PR1 SAMHD1 SAMSN1 SARAF SAT1 SCARA5 SCARB2 SDC2 SELE SELENOM SELENOP SELENOW SELL SEPTIN4 SEPTIN7 SERPINA1 SERPINA3 SERPINB1 SERPINB2 SERPINB9 SERPINE1 SERPINE2 SERPINF1 SERPING1 SERPINI1 SESN1 SETD3 SGK1 SGSM3 SH3BGRL3 SH3BP5 SHC1 SIGLEC1 SIGLEC8 SIRPA SKP1 SLC14A1 SLC18A2 SLC18B1 SLC1A3 SLC25A4 SLC2A3 SLC31A2 SLC38A6 SLC40A1 SLC43A2 SLC7A7 SLCO2B1 SMAD3 SMAP2 SMARCD3 SNCG SNN SNX3 SOCS3 SOD1 SOD2 SOD3 SORBS2 SOX17 SOX18 SOX7 SPARC SPARCL1 SPI1 SPON2 SPP1 SPRY1 SPTBN1 SRGN SRP14 SRPX STAB1 STAT6 STC1 STING1 STK26 STMN1 STOM STX11 STX3 STXBP2 SUB1 SYK SYNE2 TAGLN TBXAS1 TCN2 TENT5C TFRC TGFBI TGFBR2 TGFBR3 TGM2 THBD THBS1 TIE1 TIMP1 TIMP3 TKT TLR2 TLR4 TM4SF1 TMA7 TMEM123 TMEM167A TMEM176B TMEM52B TMEM98 TMIGD3 TMSB10 TMSB4X TMT1A TNF TNFAIP2 TNFAIP3 TNFAIP6 TNFRSF14 TNFRSF19 TNFRSF1B TNFSF10 TNNC1 TNNI3 TOMM22 TPM1 TPM2 TPM3 TPP1 TPSAB1 TPSB2 TPSD1 TPT1 TRA2B TREM2 TSC22D1 TSHZ1 TSPAN7 TSPO TTYH3 TXNIP TYROBP UAP1 UBC UCP2 UPP1 UQCR11 UQCRH USF2 VAMP5 VAMP8 VAT1 VCAN VEGFA VEGFB VEGFD VIM VNN2 VSIG4 VSTM4 VWA5A VWF WARS1 WDR7 WWP1 WWTR1 XCL1 XCL2 YBX3 YTHDF3 ZC3H12A ZC3H18 ZFP36 ZFP36L1 ZFP36L2 ZNF267 ZNF331 ZNF404 ZNF626 ZNF706

Column: Table_3.xlsx-Sheet1-Supplement3_52_co-DEGs
Caption: the STRING online platform with combined scores of > 0.9 points (Figure 4C and **Supplementary Table 3**)  Click here for additional data file
Genes (52): ACSL1 ANXA3 APOBEC3A AQP9 BCL2A1 C5AR1 CCL20 CD14 CD163 CD83 CDKN1A CPVL CSTA CXCL1 EFEMP1 EREG FCER1G FCN1 FGR FOS FOSB FPR1 FPR2 GJA1 GZMB IL1B IL1R2 JUN LILRB2 LYZ MAFB MAP3K8 MMP9 NAMPT NFKBIA NLRP3 NR4A2 NR4A3 PLAUR PPP1R15A PTX3 RNASE2 S100A8 S100A9 SERPINA1 SLC7A7 THBD THBS1 TLR2 TNFAIP6 TYROBP VCAN
